Paper: PMC11640332
Gene lists read by software from the paper's tables and supplementary files (Rummagene). Names were converted to human gene symbols, whatever the organism studied; row order is not kept.

Column: foods-13-03871.nxml-Table_3-Name
Genes (7): MDH1, ENO1, ENO2, ADH1A, ADH1B, APEX2, SOD1
